Paper: PMC11917010
Source: Rummagene, which extracts columns of genes from supplementary tables. Genes are given as human symbols even where the study used another organism, and not in the table's order.

Column: 12864_2025_11445_MOESM6_ESM.xlsx-Sheet1-Unnamed_2
Genes (364): ACOXL, ACSS3, ACTG2, ACTR1B, ADD2, ADRA2B, AFF3, ALDH1B1, ALG2, ALMS1, ALX1, ANAPC1, ANKRD23, ANKRD39, ANKRD53, ANKS6, ANP32B, ARHGEF33, ARHGEF39, ARID5A, ARMC10, ASTL, ASZ1, ATL2, ATOSB, ATP6V1B1, ATXN7L1, ATXN7L3B, AUP1, BBS10, BCAP29, BCL2L11, BIRC6, BOLA3, BUB1, CA9, CACNA2D1, CAPS2, CAPZA2, CAV1, CAV2, CBLL1, CCDC107, CCDC142, CCDC146, CCDC180, CCDC59, CCIN, CCT7, CD207, CD72, CDC42EP3, CDHR3, CDKL4, CEBPZ, CFTR, CHST10, CIAO1, CIMIP2B, CLEC4F, CLTA, CNGA3, CNNM3, CNNM4, CNOT11, COG5, COL15A1, CORO2A, CRACDL, CREB3, CREG2, CSRP2, CTTNBP2, DCAF10, DCTN1, DGUOK, DHX57, DLD, DNAJB5, DNAJC2, DOK1, DPY30, DQX1, DUS4L, DUSP11, DUSP2, DYSF, E2F7, EGR4, EIF2AK2, EIF5B, EPDR1, ERP44, EXOC6B, EXOSC3, FAABTP, FAHD2A, FAM178B, FAM185A, FAM221B, FBLN7, FBXL13, FBXL14, FBXO10, FBXO41, FER1L5, FEZ2, FGL2, FHL2, FIGLA, FOXE1, FOXP2, FRMPD1, GABBR2, GALM, GALNT12, GBA2, GEMIN6, GLIPR1, GLIPR1L1, GLIPR1L2, GLIPR2, GNAI1, GNAT3, GNE, GPAT2, GPATCH11, GPR22, GPR45, GRHPR, GSAP, HBP1, HEATR5B, HEMGN, HGF, HINT2, HK2, HNRNPLL, HTRA2, IGFBPL1, IL18R1, IL18RAP, IL1R1, IL1R2, IL33R, IL36R, INO80B, INPP4A, INVS, ITPRIPL1, KANSL3, KCNC2, KCNIP3, KMT2E, KRR1, LAMB1, LAMB4, LBX2, LGR5, LIN7A, LIPT1, LMAN2L, LONRF2, LOXL3, LRRC17, LRRIQ1, LTBP1, LYG1, LYG2, M1AP, MAGI2, MALL, MAP4K3, MAP4K4, MDFIC, MELK, MEMO1, MERTK, MET, METTL25, MGAT4A, MITD1, MOB1A, MOGS, MORN2, MRPL30, MRPL53, MRPS5, MRPS9, MSMP, MTHFD2, MYF5, MYF6, NAGK, NAMPT, NANS, NAP1L1, NAPEPLD, NAV3, NCBP1, NDUFAF7, NEURL3, NLRC4, NME8, NMS, NOTO, NPAS2, NPHP1, NPR2, NR4A3, NRCAM, NTS, ORC5, OSBPL8, OTOGL, PAIP2B, PAWR, PAX5, PCGF1, PCLO, PDCL3, PHF24, PHLDA1, PHTF2, PIGO, PIK3CG, PMPCB, PNPLA8, POLE4, POLR1E, POU3F3, PPFIA2, PPP1R12A, PRADC1, PRKAR2B, PRKD3, PROM2, PSMC2, PTPN12, PTPRQ, PUS7, QPCT, RAB11FIP5, RAB21, RASGRP3, RASSF9, RECK, RELN, REV1, RFX8, RGP1, RINT1, RMDN2, RNF149, RNF38, RPL10, RPL31, RSBN1L, RTKN, RUSC2, SEC61B, SEMA3A, SEMA3C, SEMA3E, SEMA4C, SEMA4F, SFRP4, SFXN5, SHB, SIT1, SLC25A51, SLC26A3, SLC26A4, SLC26A5, SLC30A6, SLC4A5, SLC67A2, SLC6A15, SLC8A1, SLC9A2, SLC9A4, SMYD5, SNRNP200, SOS1, SPAG8, SPAST, SPR, SRD5A2, SRPK2, SRSF7, ST7, STAMBP, STARD3NL, STARD7, STOML2, STRN, STX17, SULT6B1, SYPL1, SYT1, TACR1, TBC1D15, TBC1D2, TBC1D8, TDRD7, TES, TESK1, TET3, TEX261, TFEC, TGFA, TGFBR1, TGFBRAP1, THAP2, THUMPD2, TIMCC, TLE4, TLN1, TLX2, TMEM127, TMEM131, TMEM178A, TMEM182, TMEM60, TMEM87B, TMEM8B, TMOD1, TMTC2, TOMM5, TPH2, TPM2, TPRKB, TRHDE, TRIM14, TRMO, TRMT10B, TSGA10, TSLIG3A, TSPAN19, TSPAN8, TSTD2, TTC27, TTC31, TXNDC9, UNC13B, UNC50, VAX2, VIT, VWA3B, WBP1, WDR54, WNT2, XDH, XPA, YIPF4, ZBTB5, ZC3H6, ZC3H8, ZCCHC7, ZDHHC17, ZFC3H1, ZNF2, ZNF514, ZNF638
